Gene lists read by software from the paper's tables and supplementary files (Rummagene). Names were converted to human gene symbols, whatever the organism studied; row order is not kept.

Genes (6): DDHD1 DDHD2 MAG PLP1 SPAST SPG11
Column: fneur-11-00515.nxml--Genetic_diagnosis
Caption: studies included in this review were published in a time lapse of 13 years. **Table 1A**  Demographic characteristics of the studies and patientsSPG54SPG11SPG4 SPG3 SPG5 SPG10, SPG11, SPG31SPG75SPG28SPG5SPG2SPG4

Paper: PMC7381200
